Paper: PMC10573233
Source: Rummagene, which extracts columns of genes from supplementary tables. Genes are given as human symbols even where the study used another organism, and not in the table's order.

Column: ijms-24-14887.nxml--Autophagic_Proteins
Caption: are crucial for autophagy regulation. Mammalian homologues of autophagy-related (Atg) proteins have been identified (**Table 2**)  Major autophagy related proteins/genes in mammals for autophagosome formationULK1ATG3ATG4ATG5BECN1ATG7MAP1LC3BATG9ATG10ATG12ATG13ATG14ATG16
Genes (9): ULK1, ATG5, ATG12, ATG13, ATG14, MAP1LC3B, ATG10, ATG7, ATG3
